Paper: PMC9007948
Gene lists read by software from the paper's tables and supplementary files (Rummagene). Names were converted to human gene symbols, whatever the organism studied; row order is not kept.

Column: 41522_2022_Article_290.nxml--Gene_symbol
Caption: Among 5036 DEGs, **2**  Differential expression gene (DEG) linked with serine-type peptidase in S. epidermidis-inoculated NHNE cellsContFAPHTRA1C1RPLAUTMPRSS11EKLK7KLK8IMMP2LHTRA2PRSS8CFBPRSS22SEC11APCSK7TPP1PRSS3TMPRSS2CFDTMPRSS4C2
Genes (20): C1R C2 CFB CFD FAP HTRA1 HTRA2 IMMP2L KLK7 KLK8 PCSK7 PLAU PRSS22 PRSS3 PRSS8 SEC11A TMPRSS11E TMPRSS2 TMPRSS4 TPP1
